Paper: PMC6145927 (part 5 of 5)
Source: Rummagene, which extracts columns of genes from supplementary tables. Genes are given as human symbols even where the study used another organism, and not in the table's order.

Column: 41467_2018_5729_MOESM6_ESM.xlsx-TF_Activity_Genesets-SNAIL_DN
Caption: selection occurs in the drug-induced differentiation-state enriched DTPs. We performed whole exome sequencing on HCC11**4**  Supplementary Data 3
Genes (364): ABTB3, ACOT11, ADAM19, ADAM8, ADGRG1, ADIRF, ADTRP, AFAP1L1, AFAP1L2, AGPAT3, AHNAK2, AKAP12, AKIP1, ALDH1A3, ALOX5AP, AMIGO2, ANK2, ANK3, ANKRD20A1, ANXA3, ANXA8, AOC1, AP1S3, AQP3, ARAP2, ARHGAP26, ARHGAP27, ARHGEF37, ASNS, ATP9A, B3GNT2, BCL11B, BDKRB1, BIRC3, BLVRA, BMAL2, BMP6, BRI3BP, BTG2, C1orf116, C1orf74, C3orf52, C6orf132, CA2, CALHM6, CAP2, CARD10, CAST, CASZ1, CBLC, CCNA1, CD24, CD9, CDH1, CDH3, CDK5R1, CDKL1, CDS1, CELSR1, CELSR2, CHAC2, CHST11, CKMT1A, CLDN1, CLDN7, CLMB, CLMN, CNN3, COL12A1, COL1A1, COXFA4L3, CPNE2, CREB5, CREG1, CXADR, DAPP1, DBNDD2, DCAF4L1, DDIT4, DHRS1, DHRS2, DHRS3, DLK2, DLX2, DMD, DSC2, DSC3, DSG3, DSP, DUSP7, E2F8, ECHDC2, ECM2, EFNA1, ELAVL2, ELF3, ELOVL7, EPB41L5, EPCAM, EPHB2, EPHX4, EPPK1, EPS8L1, ERBB3, ESRP2, FAM107B, FAM110C, FAM111B, FAM169A, FAT2, FERMT1, FGD6, FGF18, FGFBP1, FGFR3, FHOD3, FLNB, FRK, FRMD4B, FSIP1, FUT1, FUT3, FXYD3, FYB1, FZD5, GABRA2, GALNT3, GCH1, GDPD1, GJB2, GJB3, GPAT3, GPRC5A, GRHL1, GRHL3, GRIP1, HAS3, HBEGF, HES1, HES2, HOMER2, HOOK1, HR, IGFL1, IGSF3, IL13RA2, IL1RN, IL4R, INAVA, INPP4B, IRF6, ISG20, ITGA2, ITGA6, ITGB6, IVL, JAG1, JPH1, JUP, KANK4, KCNS3, KCTD12, KDF1, KLC3, KLHL13, KLHL23, KRT14, KRT15, KRT16, KRT17, KRT5, KRT6A, KRT6B, LAD1, LAMA3, LAMC2, LCE3D, LIPG, LLGL2, LPAR5, LRATD2, LRRC1, LRRC8C, LSR, MAL2, MALL, MAP3K9, MAP7, MAPK13, MARVELD2, MARVELD3, MAST4, MATCAP2, MBOAT1, MBP, MCUB, MET, MFSD6, MMP28, MOB3B, MPZL2, MREG, MST1R, MTSS1, MXD1, MYO10, MYO1D, MYO5B, MYO5C, MYORG, NCOA7, NDRG1, NEK4, NET1, NLRP3, NMU, NRP2, OCLN, OVOL2, PAK6, PATJ, PCED1B, PCK2, PCSK5, PDZK1IP1, PERP, PI3, PIR, PKIB, PKP2, PLAU, PLD5, PLEK2, PLEKHG3, PLLP, PLPBP, PLS1, PM20D2, POLR3G, PPP1R14C, PROSER2, PRR15L, PRRG4, PRSS3, PRSS8, PRXL2A, PSAT1, PTAFR, PTPRF, PTPRZ1, QRFPR, RAB38, RALGAPA2, RAP1A, RAPGEF3, RAPGEF5, RASEF, RASSF6, RBBP8, RBM47, RCAN3, RETREG1, RHOF, RHOV, RHPN2, RIMS2, RIMS3, RIPK4, RNASE7, S100A14, S100A7, S100A8, S100A9, S100P, SAA1, SACK1A, SACK1B, SAMD5, SCEL, SCG5, SCNN1G, SDC1, SDCBP2, SEL1L3, SERINC2, SERPINB13, SERPINB2, SERPINB3, SETBP1, SFN, SFRP1, SGK3, SGPP2, SH2D3A, SH3RF1, SH3RF2, SLC1A3, SLC1A4, SLC2A1, SLC37A1, SLC38A1, SLC3A2, SLC7A5, SLCO1B3, SLPI, SMKR1, SNAI2, SNX10, SORL1, SOX4, SOX7, SOX9, SPAG1, SPINT1, SPRR1A, SPRR1B, SPRR2B, SPRR3, SPTBN2, ST14, STK26, STON2, SYBU, SYT8, TACC2, TACSTD2, TFCP2L1, TFEB, TGM1, THBD, TIMP3, TINCR, TMC4, TMCC3, TMEM106C, TMEM139, TNC, TNFRSF21, TNNI2, TOM1L1, TOP6BL, TP63, TPD52, TPD52L1, TPRG1, TRIB3, TRIM36, TSPAN1, TTC22, TUBA4A, UGT1A1, UGT8, UNC5B, UPP1, VARS2, VEGFA, VEZT, VPS13A, VSNL1, WNT2B, WWC1, ZBED2, ZDHHC23, ZNF165

Column: 41467_2018_5729_MOESM6_ESM.xlsx-TF_Activity_Genesets-HINATA_NFKB_TARGETS_KERATINOCYTE_UP
Caption: selection occurs in the drug-induced differentiation-state enriched DTPs. We performed whole exome sequencing on HCC11**4**  Supplementary Data 3
Genes (91): ARHGDIA, ARHGDIB, BCL2A1, BIRC2, BMP2, CCL2, CCL20, CCL5, CCNH, CD83, CD9, CDH3, CDKN1A, CFLAR, CSF2, CXCL10, CXCL11, CXCL3, CXCL6, CXCL8, CYP27B1, EFNA1, EGFR, ERCC1, ESM1, FN1, GABARAPL1, GADD45A, GBP1, GPRC5B, GSTO1, ICAM1, IFNAR2, IL15, IL1A, IL1B, IL1RN, IL32, IL6, IL7R, IRF1, ITGB6, KRT10, KRT14, KRT6B, KRT7, LITAF, MAP2K3, MAPK9, MMP1, MMP14, MMP9, MT3, MTSS1, NFKB1, NFKBIA, NPR1, OLR1, PDPN, PLAT, PLAU, PNRC1, PTX3, RAC1, RAC2, RARRES1, RELA, RND3, SAA1, SERPINB2, SERPINE1, SLC7A2, SOD1, SOD2, SPRR1B, STAT5A, TAP1, TIAM1, TNC, TNF, TNFAIP2, TNFAIP3, TNFAIP6, TNFAIP8, TNIP1, TRAF1, VEGFA, VIM, WFDC2, WNT5A, XPC

Column: 41467_2018_5729_MOESM6_ESM.xlsx-TF_Activity_Genesets-RASHI_NFKB1_TARGETS
Caption: selection occurs in the drug-induced differentiation-state enriched DTPs. We performed whole exome sequencing on HCC11**4**  Supplementary Data 3
Genes (18): BIRC3, BTG2, CSF1, CXCL1, CXCL2, DUSP16, DUSP6, IFNGR2, IRF1, LCN2, MAP3K8, MDM2, NFKB2, NFKBIA, NFKBIB, RELB, TNFAIP3, TNIP1

Column: 41467_2018_5729_MOESM6_ESM.xlsx-TF_Activity_Genesets-SCHOEN_NFKB_SIGNALING
Caption: selection occurs in the drug-induced differentiation-state enriched DTPs. We performed whole exome sequencing on HCC11**4**  Supplementary Data 3
Genes (34): BCL6, BIRC3, C3, CCL2, CCN1, CCN2, CDKN1B, CSF2, CSRNP1, CTSS, CXCL2, CXCL8, EDN1, FN1, GADD45B, HHEX, IGFBP3, IGFBP5, IL1A, IL1B, JAG1, KLF4, MMP9, NFKBIA, NUAK2, PMP22, PTGER4, PTGS2, PTX3, SERPINA3, SULF1, THBS1, TNFRSF9, TPST1

Column: 41467_2018_5729_MOESM6_ESM.xlsx-TF_Activity_Genesets-TIAN_TNF_SIGNALING_VIA_NFKB
Caption: selection occurs in the drug-induced differentiation-state enriched DTPs. We performed whole exome sequencing on HCC11**4**  Supplementary Data 3
Genes (28): CCL20, CCN2, CD83, CXCL1, CXCL2, CXCL3, CXCL8, FST, GCH1, GFPT2, IL6, IL7R, IRF1, NFKB1, NFKB2, NFKBIA, NFKBIE, PLK2, PTGS2, REL, RELB, SDC4, TNFAIP2, TNFAIP3, TNFRSF9, TNIP1, TRAF1, ZFP36
